Paper: PMC4358955
Source: Rummagene, which extracts columns of genes from supplementary tables. Genes are given as human symbols even where the study used another organism, and not in the table's order.

Column: pone.0120111.s001.docx-0-Gene
Caption: (rs1024323), GRK4 A486V (rs1801058), AGT(rs699), ACE (rs4341), and NEDD4L(rs2288774); and SNaPShot method for ADD1(rs4961).[15,16,17] (**S1 Table**)  The primers and methods used for detection of SNP of salt sensitivity genes.(DOCX)  Click here for additional data file
Genes (8): SLC12A3 ADD1 AGT ACE NEDD4L CYP11B2 GRK4 GNB3

Column: pone.0120111.pdf-1-2Gene_SNP_1
Genes (6): GNB3 ADD1 AGT NEDD4L CYP11B2 ACE
